Paper: PMC7462863
Gene lists read by software from the paper's tables and supplementary files (Rummagene). Names were converted to human gene symbols, whatever the organism studied; row order is not kept.

Column: 41467_2020_18186_MOESM5_ESM.xlsx-Suppl_Data_3-Supplementary_Data_3_Differentially_expressed_genes_characteristic_of_each_one_of_the_molecular_subclasses_MO1_MO2_MO3_and_MO4; 41467_2020_18186_MOESM22_ESM.xlsx-Fig_1a-gene
Caption: supervised approach (regularized Cox regression12 to find low- vs high-risk groups), followed by validation (mapping1**3**)  Supplementary Data 3
Genes (339): A4GNT, ABCB5, ACBD7, ACE2, ADAMTS10, ADAMTSL2, ADGRE3, ADGRV1, ADRA1A, AKR1C8, ALDH8A1, ALLC, ALOX15B, AMN, ANXA8, ANXA8L1, ARG1, ARHGEF38, ATF5, ATP6V0D2, B3GAT1, B4GALNT4, BAIAP2L2, BBOX1, BCAS1, BMP10, BMPER, BMPR1B, BTBD16, C12orf42, C1orf210, C5orf46, C9, CA12, CACNA1G, CALCR, CAPN6, CCDC141, CCL4L2, CCN5, CCNB1, CD1C, CD24, CDH19, CELF5, CHIT1, CHL1, CHRDL1, CHRFAM7A, CHRNA1, CHRNA6, CIMAP3, CLEC4M, CLGN, CLNK, CLSTN2, CLTRN, COL24A1, COL26A1, COLEC12, COXFA4L3, CPEB1, CPN1, CRIPTO, CRTAC1, CRX, CTNNA3, CTNND2, CXCL1, CXCL6, CYP11A1, CYP17A1, CYP19A1, CYP2B6, CYP3A7, CYP3A7-CYP3A51P, CYP4F22, DKK1, DLGAP2, DLX4, DMBT1, DMKN, DMP1, DRD1, DSG4, DSPP, DUSP9, EGFL6, EGR1, ELFN2, ELOVL3, ENOX1, EPCAM, EPHB2, EPO, EPS8L3, ERC2, EVPLL, EXPH5, FADS1, FADS6, FAM167A, FAM43B, FAM9B, FBP1, FCN1, FCRL3, FER1L6, FGFR2, FOSB, FOXF2, FREM1, FST, FUT6, FXYD1, FXYD3, GABRP, GABRQ, GAP43, GARIN6, GCGR, GJA3, GLTPD2, GNAO1, GNAZ, GOLGA7B, GPD1, GRHL2, GRIA2, GSDMC, GTSF1, H3C15, HAL, HAMP, HAS1, HAVCR1, HEPACAM, HEPN1, HJURP, HMGA2, HOXA10, HRCT1, HSD17B13, HSH2D, HTR1D, IBSP, IDO2, IGF2, IGF2BP1, IGFBP1, IGFN1, ILDR1, INAVA, INSRR, ISL2, ITGAD, KBTBD11, KCND3, KCNH8, KISS1, KLHL38, KLRC4-KLRK1, KLRF1, KNDC1, KRT222, LCNL1, LDOC1, LGR6, LIFR, LYPD8, LYZ, MAB21L4, MAEL, MAGEB17, MAGED4, MATN3, MBL2, MCM10, MFSD2A, MMP13, MMP28, MPPED1, MT1X, MUC12, MUSK, MYBPC1, MYO7B, MYOM1, NAP1L3, NCAM2, NDST3, NECTIN4, NKD2, NNMT, NPW, NRG1, NRSN2, NRXN1, NTF3, NTM, NTRK2, NTSR1, NUDT10, NUF2, OBSCN, OR2B2, PACRG, PBK, PCDHB2, PCLO, PDK4, PI15, PIMREG, PITX1, PKNOX2, PLA2G2A, PLCH2, PLCXD3, PLEKHH2, PLGLB1, PLGLB2, PNCK, PNMA8A, POU3F2, PPP1R1A, PRAMEF10, PRDM7, PRG4, PRICKLE2, PRODH, PROM1, PRR18, PSORS1C1, PTCHD4, PTGIS, PTHLH, PZP, RANBP3L, RASAL1, REEP6, RGS7BP, RHBG, RHO, RIBC2, RORB, RRAD, RTL4, RXRG, S100P, SAA1, SAA2, SACK1E, SAMD11, SAMD12, SCARA5, SDK1, SEC14L3, SEMA3E, SERPINE1, SERPINE2, SFRP1, SGCD, SHBG, SHOX2, SLC13A2, SLC17A1, SLC22A7, SLC25A41, SLC26A3, SLC2A12, SLC2A5, SLC30A3, SLC34A1, SLC34A2, SLC35F3, SLC39A5, SLC4A11, SLC6A19, SLC7A2, SLC9C1, SLCO1B3, SLCO4C1, SLFN13, SPATA18, SPIC, SPINK1, SPOCD1, SPP1, SSTR1, SSX1, STK32A, STYK1, SULT1A2, SULT1E1, SYT13, TACSTD2, TAFA5, TDRD1, TDRD15, TEKT2, TEX11, TGFBR3L, TGM3, THRSP, TIMD4, TMEM132D, TMEM63C, TMEM74, TMIE, TRAM1L1, TREM1, TRIM54, TRIM71, TRPM8, TRPV6, TTLL2, TWIST2, UBE2C, UBXN10, UCHL1, UGT1A10, UGT1A9, UGT2B17, UGT2B28, UGT3A1, UNC93A, UPP2, VWC2L, VWCE, WNK2, XKR4, ZFP92, ZG16, ZIC2, ZIC5, ZNF208, ZNF385D, ZNF730, ZNF80

Column: 41467_2020_18186_MOESM12_ESM.xlsx-Suppl_Data_10-Supplementary_Data_10_Driver_genes_identified_in_the_Mongolian_cohort_compared_with_previous_HCC_and_pan-cancer_studies; 41467_2020_18186_MOESM14_ESM.xlsx-Suppl_Data_12-Unnamed_2; 41467_2020_18186_MOESM15_ESM.xlsx-Suppl_Data_13-Supplementary_Data_13_Mutated_loci_in_all_reported_candidate_driver_genes_for_Mongolian_HCC; 41467_2020_18186_MOESM22_ESM.xlsx-Fig_2a-Hugo_Symbol
Caption: subclass. Demographic and clinical characteristics are also included for comparison. The top panel shows **10**  Supplementary Data 10
Genes (19): AK2, ALB, APOB, COL11A1, CSMD2, CSMD3, CTNNB1, DYNC2H1, FKBP9, GTF2IRD2B, LRP1B, PCDH7, PCLO, PNRC2, RB1, SMC6, SPTA1, TP53, VPS13A

Column: 41467_2020_18186_MOESM20_ESM.xlsx-Suppl_Data_18-Unnamed_70; 41467_2020_18186_MOESM20_ESM.xlsx-Suppl_Data_18-Unnamed_91; 41467_2020_18186_MOESM20_ESM.xlsx-Suppl_Data_18-Unnamed_194; 41467_2020_18186_MOESM20_ESM.xlsx-Suppl_Data_18-Unnamed_195
Caption: predisposition genes. The aggregated Cancer Predisposition Sequencing Report is herewith provided as Supplementary Data **18**  Supplementary Data 18
Genes (77): ABRAXAS1, AIP, ALK, APC, APOB, ATR, BARD1, BMPR1A, BRAF, BRCA2, CACNA1S, CASR, CDKN2A, CEP57, COL3A1, COL7A1, CTR9, DKC1, DOCK8, EGFR, ERCC5, EXT2, FANCA, FANCD2, FAT1, FBN1, HNF1A, JMJD1C, KCNH2, KDR, KIF1B, KLLN, LDLR, LMO1, MAP2K1, MAP2K2, MEN1, MLH1, MLH3, MSH2, MSH3, MSH6, MTAP, MYBPC3, NF1, NOP10, PAX5, PCSK9, PDGFRA, PKP2, PMS2, POLQ, POT1, PRKAG2, PRKAR1A, RAD50, RAD51D, RECQL, RECQL4, RHBDF2, RUNX1, RYR1, RYR2, SCN5A, SDHAF2, SDHB, SDHD, SETBP1, SLC25A13, SMAD3, TP53, TPM1, TRPV5, TSC1, UROD, WRN, XPC

Column: 41467_2020_18186_MOESM13_ESM.xlsx-Suppl_Data_11-Supplementary_Data_11_Driver_genes_NOT_found_in_the_Mongolian_cohort_compared_with_previous_HCC_studies
Caption: have been reported as driver genes in at least one of 12 previous HCC studies**11**  Supplementary Data 11
Genes (251): A2M, ACVR2A, ADCY2, ADH1B, ADRA1A, AHCTF1, AKAP9, ANGPT1, ANK3, ANKRD12, ANO1, APC, AR, ARAP1, ARID1A, ARID2, ASH1L, ASXL1, ATAD3B, ATM, ATP10A, ATP10B, ATP13A1, AXIN1, AZIN1, BAP1, BAZ2B, BLTP1, BRD7, BRD9, BRINP3, CACNA1F, CACNA1H, CACNA2D4, CCND1, CCNE1, CD109, CDKN1A, CDKN1B, CDKN2A, CDKN2B, CFAP46, CFH, CHD7, CLTC, CNOT1, COL12A1, COL16A1, COL1A2, COL3A1, COL5A1, COL5A3, COL6A3, COL7A1, CPA2, CPS1, CRACDL, CREB3L3, CREBBP, CS, CUL2, CYP2E1, DAPK1, DCHS1, DMD, DNAH12, DNAH3, DOCK2, DSCAM, DSP, DST, EEF1A1, EPB41L3, EPHA4, EPS15, ERGIC1, ERRFI1, ESRRG, EYS, F8, FAM120C, FASN, FAT4, FBN1, FCRL1, FGA, FGF19, FGF3, FGF4, FLT4, FN1, FNIP1, FRAS1, G6PC1, GALNT17, GJA1, GMIP, GPAM, GPATCH4, GPKOW, GPR158, GRM8, GSDMC, GXYLT1, H1-2, HAS1, HGF, HNF1A, HNF4A, HNRNPA2B1, HUWE1, IDH1, IGHMBP2, IGSF10, IGSF3, IL6ST, IRF2, ITGAD, ITSN2, JAK1, JAK3, JMJD1C, KALRN, KAT6A, KDR, KEAP1, KIF1B, KIF21B, KIF26B, KNTC1, KRAS, KRTAP5-11, LAMA2, LCT, LTO1, LZTR1, MACF1, MACROD2, MAGEC1, MAP1B, MAP2, MAP2K3, MAST4, MED13L, MEF2C, MEN1, MORC3, MTAP, MUC17, MUC2, MYC, MYOM2, NAV3, NBEA, NBEAL2, NCOR1, NCOR2, NF1, NFE2L2, NRAS, NSMCE2, NTRK3, NUP205, NUP98, OTOP1, PAPSS2, PBRM1, PBX4, PCF11, PCMTD1, PCSK5, PDE4DIP, PEG3, PER3, PIK3CA, PKHD1, PLCE1, PLEC, PML, PRKACA, PRKDC, PSIP1, PTEN, PTPN3, PTPRB, PTPRD, PTPRN2, PTPRQ, ROR2, RP1L1, RPL22, RPS6KA3, RPTOR, RYR1, RYR2, SACS, SCN5A, SDK2, SELPLG, SEMA6D, SETD2, SETDB1, SF3B1, SLC10A1, SLIT3, SLX4, SMARCA2, SMARCA4, SMC3, SMCHD1, SPEG, SPTB, SRCAP, SUPT6H, SYNE2, TAF1L, TBL1XR1, TCF7L1, TCF7L2, TERT, THRAP3, TMEM170A, TMEM51, TPCN2, TSC1, TSC2, TTC28, TTLL2, UBR3, UNC13A, USH2A, USP25, USP34, VCAN, VCX, VPS13B, WDFY4, WDTC1, WNT10B, WNT3A, WWP1, ZFHX3, ZFHX4, ZFPM2, ZIC3, ZNF226, ZNF292, ZNF469, ZNF521, ZNF638, ZNRF3

Column: 41467_2020_18186_MOESM22_ESM.xlsx-Fig_2c-gene_1
Genes (8): APOB, CTNNB1, DYNC2H1, GTF2IRD2B, PCDH7, RB1, SMC6, TP53

Column: 41467_2020_18186_MOESM22_ESM.xlsx-Fig_2c-gene_2
Genes (10): AK2, ALB, APOB, CSMD2, CSMD3, DYNC2H1, LRP1B, PCLO, PNRC2, TP53

Column: 41467_2020_18186_MOESM22_ESM.xlsx-Fig_5a_Gene_Fusions-Gene1
Genes (24): ACSL1, ARHGEF10L, ATXN10, BIRC3, C4A, CEMIP2, CERK, CGNL1, CPS1, CREBBP, FNDC3B, HPGD, ITPR2, LARGE1, LRPAP1, MARK1, NELFE, NLRP1, NUCKS1, RHBG, SLC25A37, TCIRG1, TPH2, UBE2D3

Column: 41467_2020_18186_MOESM22_ESM.xlsx-Fig_5a_Gene_Fusions-Gene2
Genes (23): C9orf57, CEP126, CIZ1, DHX33, DRAM2, GADL1, GLRA3, GRK2, MTARC2, NEDD4L, NELFE, PLCZ1, PMF1, PMF1-BGLAP, PRRC2A, RAB7B, RBFOX2, STK3, SYN3, TCF12, TMEM212, TNKS, TRHDE

Column: 41467_2020_18186_MOESM19_ESM.xlsx-Suppl_Data_17-Unnamed_9
Caption: subject, molecular subclass, and structural variant type is shown in Fig. 5c (Supplementary Data **17**)  Supplementary Data 17
Genes (401): AASDHPPT, ACACA, ACOX3, ADAM23, ADAMTS13, ADGB, ADHFE1, AEBP1, AGBL3, AHNAK2, AHR, AJUBA, AKT1S1, ALB, ALDH16A1, ALDH1A1, ALDOB, ALKAL2, ANK3, ANKRD36C, ANTXR2, AP5M1, APC, APCS, ARHGAP1, ARHGEF28, ARHGEF4, ARID2, ARID3B, ARL6IP6, ARMH3, ARPC2, ASIC2, ASS1, ASTE1, ATAD2, ATP10A, ATP9B, AUH, AXIN1, B4GALT6, BBS7, BCKDHB, BCL2, BIN1, BMP2K, BRAP, BRCA1, BRCA2, BRD7, BRME1, BRSK2, BTBD9, C12orf60, C8orf34, CABP1, CANX, CAPRIN2, CARD10, CBFA2T2, CCDC18, CDC14A, CDH10, CDH13, CDIN1, CELSR1, CENPP, CEP290, CEP85, CHD1, CHD8, CHIA, CHL1, CMTR1, CNTN6, CNTNAP2, COL27A1, COL9A3, COQ8A, CPLANE1, CPS1, CRISP3, CRYBG3, CSMD1, CSPP1, CSTF3, CSTPP1, CTHRC1, CTNND2, CTSK, CYP8B1, DAB1, DAPK3, DCDC2C, DDX60, DENND5B, DGCR8, DISP3, DLC1, DLD, DMAC2, DNAJB1, DNAJC10, DNAJC7, DOCK2, DOP1A, DOT1L, DTHD1, DYNLT2, EEA1, EIF2S2, EIF4B, EIF4EBP1, EIF5A, ELF1, ELMO1, ELP3, EMC1, ENOSF1, ENTHD1, ENTPD2, EPHB4, EPS15L1, ERAP2, ESPNL, EXOC4, EYA2, EYS, F8, FAIM2, FAM13C, FAM3B, FANCD2, FARP1, FASN, FFAR1, FIGNL1, FLG, FNDC1, FNDC3B, FRMD3, FTO, FXR1, GAL3ST2, GANC, GART, GDPD4, GLI3, GPS1, GPX4, GRAMD2B, GRHL2, GSAP, GSDMD, GSG1, GTPBP6, HERC4, HEXB, HK1, HLA-DPA1, HMCN2, HMGCS1, HNF1A, HRNR, HSD17B2, IGF1R, IGHMBP2, INPPL1, IREB2, ITGA2B, ITGA6, ITGB3BP, JPH1, KCNQ3, KDM4A, KIF25, KMT2A, KMT2B, KRTAP4-2, KRTAP5-3, LAD1, LAMA2, LDLRAD3, LECT2, LEMD3, LLGL2, LMTK2, LMX1A, LPA, LRMDA, LRTM3, LTBP1, MAB21L4, MAD1L1, MAGI2, MALRD1, MAN2B1, MAP2K3, MAP3K19, MAP4K4, MARCHF10, MBOAT1, MCF2L, MCIDAS, MCM3, MECOM, MEIOB, MGA, MGAM2, MGAT4C, MOK, MRGPRX3, MROH8, MRPL30, MSI2, MSLN, MTARC1, MTCH2, MTMR4, MTUS1, MUC16, MUC19, MUC2, MUC5B, MYOM2, NANS, NECAB2, NEURL4, NFIA, NIPBL, NKRF, NOC2L, NOD2, NOX3, NUP155, NUP210L, OR4D10, OR5D16, OSGEPL1, OTUD4, PACS1, PAEP, PARD3, PARD6G, PCCB, PCDH7, PCDH9, PDCD1, PDE4D, PDE5A, PDLIM2, PEX16, PEX5L, PHIP, PHLDB2, PIP4K2B, PKN2, PKP4, PLB1, PLCH1, PLCXD3, PLEKHA2, PLEKHA5, POLDIP3, POTEG, PPFIBP2, PPP1R13B, PPP1R13L, PPP1R16A, PPP6R1, PRKCA, PRKCG, PRRC2B, PSMD4, PTCH2, PTDSS1, PWP1, RAB39A, RAD51B, RALGAPA1, RAMP2, RAPGEF4, RASGRP4, RASSF5, REM1, REV1, REV3L, RGSL1, RHBG, RIC8B, RNF8, ROBO2, RPS6KA2, RPUSD3, RYR1, SACK1D, SACS, SAFB2, SCN3A, SCN4A, SEC23A, SEC23B, SERPINI1, SFMBT1, SFSWAP, SH3BP5, SH3RF3, SIGLEC11, SLC17A3, SLC29A2, SLC2A4, SLC2A7, SLC30A9, SLC4A10, SLC4A3, SLK, SMARCE1, SMURF1, SNRNP200, SNTG2, SOX21, SOX5, SRPK1, SSX3, ST3GAL6, STAMBP, STAT6, STIL, STIM2, STOX2, STX1B, SUGP2, SUPT5H, SVIL, SYN2, SYNE2, SYT12, TBC1D22A, TBC1D32, TBL3, TBX22, TDRD10, TEC, TECPR1, TECTA, TENM4, TEX15, TEX9, TFCP2, THBS3, THSD7B, TMEM163, TMEM94, TMPO, TMX3, TOGARAM1, TPCN2, TPD52, TRIM67, TRIP12, TSC2, TSC22D2, TTN, TUB, UBE2D2, UBE3B, UBN2, UBXN11, UNC13D, UNC5D, URGCP, USH2A, USP24, USP25, USP46, USP6NL, VAMP3, VAPB, VEGFA, VPS33B, VWA2, WAS, WDPCP, WDR19, WDR75, YTHDF3, ZC3H4, ZFP64, ZMYM3, ZNF148, ZNF208, ZNF214, ZNF358, ZNF395, ZNF512, ZNF577, ZNF618, ZNF845, ZNF99, ZSCAN20, ZSWIM6
